Source: Rummagene, which extracts columns of genes from supplementary tables. Genes are given as human symbols even where the study used another organism, and not in the table's order.

Genes (116): ABCA4, ABCC8, ACSF3, ADAMTS2, AGBL1, AIPL1, AIRE, ANO10, APC, APOA4, APOC3, ASPA, ATP7B, BBS2, BCKDHB, BCS1L, BFSP1, BMP4, BRCA1, BRCA2, CACNA1C, CASQ2, CENPE, CFI, CFTR, CHEK2, CHRNE, CLCN1, CLCNKB, CLRN1, CNGA3, COQ4, COQ8A, CPT2, CRB2, CYP1B1, DARS2, DHDDS, DLD, DRC2, ELP1, ERCC2, ESCO2, F11, FAH, FANCC, FBP1, FH, FKTN, FTL, G6PC1, GBA1, GJA1, GJB2, GMPPB, GPR179, HBD, HEXA, HIKESHI, HOGA1, HPD, IQCB1, KCNE2, KIF1C, KRT18, LCA5, LRRK2, MC4R, MCOLN1, MEFV, MTTP, MUC3A, MYH6, MYL2, NOD2, NR2E3, OCA2, OPTN, OTOF, PAH, PCDH15, PEX2, PEX7, PHYH, PKHD1, PLA2G7, PRB3, RARS2, RPE65, RTEL1, SCN5A, SEMA3A, SERPINA1, SERPINA6, SLC36A2, SLC4A1, SLC5A2, SLC7A7, SMPD1, SPATA16, SUCLG1, TFR2, TG, TGIF1, TMEM216, TMPRSS3, TNXB, TUBGCP4, TYMP, TYR, USH2A, VIPAS39, VPS11, VWF, WFS1, WRAP53
Column: pgen.1007329.s012.xlsx-Data_File_S3-Gene
Caption: ClinVar and with p-value less than .005 of belonging to the AJ enriched set (**S1 Data**)  ClinVar pathogenic alleles enriched in AJ.(XLSX)  Click here for additional data file

Paper: PMC5967709
